Gene lists read by software from the paper's tables and supplementary files (Rummagene). Names were converted to human gene symbols, whatever the organism studied; row order is not kept.

Genes (10): ANP32B EMX2 GPR171 NDC80 PITRM1 PLP2 RAB11FIP5 TFF3 TPX2 UBE2S
Column: 12859_2017_1515_MOESM2_ESM.csv--Top_10_significant_genes_based_on_KDDN
Caption: list using different methods on the independent van de Vijver et al. dataset. The **2**  Table S2: The top 10 significant genes based on KDDN and dwgLASSO without prior biological knowledge incorporated. (CSV 4.00 kb)

Genes (10): CCT5 EMX2 FAM234B GPR171 NDC80 OAZ2 RAB11FIP5 SALL2 TMEM131L UBE2S
Column: 12859_2017_1515_MOESM2_ESM.csv--Top_10_significant_genes_based_on_dwgLASSO_without_prior_knowledge_incorporated

Genes (57): ANP32B ARNT2 ATP6V0A2 AURKB BAZ2B BTD CARS1 CCNB2 CCT5 CCT6A CDKN3 CHAD COQ7 EMX2 FAM234B FKTN FOXM1 GJA1 GPR171 GRK5 HNRNPAB IFT70A LANCL1 LRIG1 LRRC17 MAP3K5 MKI67 MN1 NDC80 NME5 NPAS3 NPEPPS OAZ2 PATZ1 PITRM1 PLP2 PLXNB2 PTTG1 RAB11FIP5 RAD1 RGL2 SALL2 SLC25A14 SLC7A5 SRM TFF3 TKT TMEM131L TPX2 TTK TTLL1 TUBA1B UBA2 UBE2S UGDH USF2 XBP1
Column: 12859_2017_1515_MOESM1_ESM.csv--Gene_symbol
Caption: using the Benjamini-Hochberg procedure. The total 58 significant genes are included in Additional file **1**  Table S1: The total 58 significant genes along with their associated adjusted p-values. (CSV 1.09 kb)

Genes (8): BTD FKTN HNRNPAB LANCL1 LRRC17 TFF3 TKT USF2
Column: 12859_2017_Article_1515.nxml--Top_10_significant_genes_based_on_concordance_index
Caption: list using different methods on the independent van de Vijver et al. dataset. The **2**  The top 10 significant genes based on conventional differential gene expression analysis (i.e., concordance index) and dwgLASSO with prior biological knowledge incorporated, along with their adjusted p-valueGene symbolSALL2UBE2SR A B 1 1 F I P 5KIAA1467XBP1KIAA0922E M X 2OAZ2NDC80CCT5

Genes (8): CCT5 FAM234B NDC80 OAZ2 SALL2 TMEM131L UBE2S XBP1
Column: 12859_2017_Article_1515.nxml--Unnamed_2

Paper: PMC5303311
